Paper: PMC9449551
Gene lists read by software from the paper's tables and supplementary files (Rummagene). Names were converted to human gene symbols, whatever the organism studied; row order is not kept.

Column: Table_1.DOCX-0-Gene_name
Caption: using the 2−ΔΔCt method (Ren et al., 2019). Specific primer sequences are shown in **Supplementary Table 1**  Primer sequences of the target genes for qPCR analysis  Click here for additional data file
Genes (6): ACTB, C1QC, COL1A2, ITGA1, MYLK, PIK3R3
